Gene lists read by software from the paper's tables and supplementary files (Rummagene). Names were converted to human gene symbols, whatever the organism studied; row order is not kept.

Genes (42): ADGRE1 ADGRE3 BCL6 BRCA1 CA12 CD300E CD82 CDK2 CLEC4D CXCL13 FPR2 GNG2 H1-2 H2AC12 H2AC13 H2AC16 H2AC17 H3C12 H3C15 H4C1 H4C12 ITGB8 KL MET MTHFS NT5DC2 PDPN RAB34 S100A8 S100A9 SLC11A1 SLC44A1 SLC7A11 SOCS3 SSH2 ST8SIA6 THBS1 TRAF3IP2 UPP1 VCAN VDR VNN2
Column: pone.0044870.s017.doc-0-Gene_symbol
Caption: including cytokine, inflammatory and defense response (Fig. 5 E and Tables S3, S4, S5, **S6**)  List of unique genes up-regulated by IGKV3-20 in PBMCs from HCV positive subjects at 6 d. (DOC)  Click here for additional data file

Genes (40): AK4 AQP9 ARID5B BLM CASP5 CCR2 CLSPN CPD CRLF2 CXCL16 FAM20A FCGR3A FPR1 FURIN GK GLT1D1 H4C4 HIF1A HS3ST3B1 IDO1 IL17A KCNJ15 KREMEN1 LILRA6 LILRB1 LILRB2 LIMK2 MBOAT7 MEGF9 MT1X MYO1G OLFML2B SERPINA1 SIPA1L1 SLC27A2 SYT17 TIMP1 TNIP3 VEGFA VSIG4
Column: pone.0044870.s017.doc-0-Gene_symbol_1

Genes (38): ADAM9 ADGRE3 ALOX5 APOD BACH1 BCAT1 BNIP3L C9orf72 CALCRL CCR2 CD14 CD302 CFP CPD CRLF2 CRYBG3 CSF2RA CXCL16 CYBRD1 CYRIA DOCK5 DSC2 DUSP1 EPB41L3 FAM20A FCHO2 FLOT1 FOS FPR1 GPR137B H1-0 HIF1A HS3ST3B1 IL13RA1 INSIG2 ITGAV LACC1 MERTK
Column: pone.0044870.s016.doc-0-Gene_symbol
Caption: annotations, including cytokine, inflammatory and defense response (Fig. 5 E and Tables S3, S4, **S5**)  List of unique genes up-regulated by IGKV3-20 in PBMCs from HCV negative subjects at 6 d. (DOC)  Click here for additional data file

Genes (36): ARHGAP26 GSAP IRAK3 JUN LRRC25 LRRK2 LYN MAFB MEGF9 MS4A7 MYO1B NLRP3 PDPN RAB31 RAB34 RASA3 RCOR1 SAMSN1 SASH1 SBF2 SIPA1L2 SLC44A1 SLC5A3 SLC7A11 SMOX SYT17 TBXAS1 TGFA TGIF1 THBS1 TK2 TMOD2 TRPS1 TSC22D3 VNN2 WWC2
Column: pone.0044870.s016.doc-0-Gene_symbol_1

Paper: PMC3445594
